Paper: PMC10256701
Source: Rummagene, which extracts columns of genes from supplementary tables. Genes are given as human symbols even where the study used another organism, and not in the table's order.

Column: 41467_2023_38723_MOESM7_ESM.xlsx-Figure_3a-Unnamed_2; 41467_2023_38723_MOESM7_ESM.xlsx-Figure_3b-Unnamed_2; 41467_2023_38723_MOESM7_ESM.xlsx-Figure_3d-Unnamed_2; 41467_2023_38723_MOESM7_ESM.xlsx-Figure_3e-Unnamed_2; 41467_2023_38723_MOESM7_ESM.xlsx-Supplemental_Figure_2a-Unnamed_3; and 1 more
Genes (665): CCL19 CD7 MS4A2 KLRG1 AKT1 RBX1 COLEC12 MTHFR IL10 COX16 TNFSF9 ACVR2A PRKCB SHMT2 IL18 CD300LF TRIM22 COX7B TFAM SLC25A6 PRICKLE3 SGO2 LEF1 PFKFB4 RNASEL SGK3 EGR1 UQCR10 PPT2 BID TKT CSF3R CTNNA1 PSMB10 CCNC NCAPH IL10RA SLC2A1 CXCL16 TYK2 CD200 PRDM1 CX3CL1 IL20 TRAF5 IFI35 SOCS4 SIGLEC5 IRF8 CD80 SELPLG CCL14 PIDD1 RUNX3 ZBTB16 RARG TNFRSF4 KYAT1 PPP3CA PYCR2 CBR4 TNFRSF11A GZMK SH2D1A PGAM1 PHGDH MMP9 CTSW PTGS1 OAZ1 TOX CD9 CXCR3 IL36A UBA5 COX5B IRF5 ACAD10 MX1 IL11 SLC7A5 IL27 GOT1 MTHFD2 PSMA2 WAS PNOC ACSL5 TNFRSF17 CMIP ATP5MG SLC2A11 IL19 PRF1 FASN CPA3 PRKAB2 CLDN23 CHMP3 ARAF EBI3 NCR3 PPAT CEACAM3 NPRL3 SMC2 IFNA1 VSIR RORA TICAM1 LNX1 HSPA9 CD247 TCF7 OAS1 CD4 LILRA1 ACVR1B ATP6V1F PTGS2 CD300C IL36RN IL3 PDCD1 CXCL5 SOS2 CD38 SMURF1 FCRL2 CASP3 SERINC4 IL38 CXCR4 IL24 TGFBR1 IL12A NRF1 LAMTOR1 ATP5MF CCL21 TRIM33 IRF3 IFNAR1 IL12RB1 MAML2 CDC26 CD14 IL12B TNFRSF10B MAML3 COX19 SOCS2 HK3 FNIP1 PYCR1 NFATC1 VAV1 LDHC CXCL10 CD96 NFAT5 IL7R CD3D SERINC3 RAE1 BCL6 NDUFB9 CEACAM1 CCL28 CCL16 LAMP1 RPL3 IL1R1 TGFB1 PGK1 UBE2V1 GLS IL22 NCOR2 LAMP2 CIITA ALDH1L2 GART FCAR CLDN4 PDK3 TET2 IRF9 TREM1 SPIB GLS2 CXCL14 FLCN HDAC8 GATA3 GZMA IFNB1 DHFR2 RDH14 IKZF2 FYN MAX ANGPT2 JUNB CD33 PARP1 TBC1D10B MTHFD1L CXCL1 MTHFS PECAM1 FOXP3 IL6ST PDCD1LG2 TYROBP ICOSLG PIK3R1 HSPE1 IL17A NFATC2IP AKT2 NSD2 CXCL9 AFDN PSPH TGIF2 GFER IL2 STAT3 PPP2R5D FAS RELA CCL20 CCL18 SOCS5 CD22 BATF PTK2B MAP2K7 CCL7 LTB MR1 GZMB IFIT1 TRIM10 IL33 SMAD3 CCR8 SCD CX3CR1 XAF1 IL1A HLA-E IL1B ZAP70 ACTN1 BCL2L1 LPAR6 EOMES MFN2 CSF3 GRK2 OAS2 IL23A DECR1 MAGED1 UBE2F CXCR6 OAS3 PPARD IL6R LEFTY1 TIMP1 MCAT CDC42 MID1IP1 IL1RN EGF MYC MMP2 TOMM6 BCL2 NFKBIA WDR45 PPARA CD86 CCR5 SLAMF6 NOTCH1 CCL25 MAF CKAP5 MS4A4A CCL1 TNF MPC2 SEC22B PDHA1 FOXO1 MKI67 CTNNB1 COX4I1 PIK3C3 SMAD5 IFNG NT5E IL32 MDFIC CD160 SRR PTPN6 NCR2 DLL1 CCL26 BUB1 SMARCA4 STK11IP ISG15 CCL8 IL37 CD276 CD300E TRIM26 CCL15 TNFRSF18 ACACA IL12RB2 NCAPG2 OPA1 DGLUCY CXCL12 BTBD6 CREB1 SDHB JAG1 CHMP4A COXFA4 NOTCH2 GADD45B JAK2 IL4 CCL13 TLR4 CARD10 NR3C1 COX6C TIMM23 PTCD1 IL6 IL17C RAG2 LILRB2 NFKB2 ADAR SMAD2 LAIR1 SHMT1 C3 ALDH8A1 CD19 GRK4 RAC2 AURKA NMT1 CCR2 PTGER4 CASP8 CD8A PFKL JAK1 IL4R IL9 GFM1 IFI6 RAI1 DOCK2 NEK2 IL7 BATF3 NDUFAB1 PLA2G4B IRF6 PIK3R2 SH3BP2 HK2 PFKP NEDD8 CCR6 HDC ID2 B3GAT1 NAA20 IDO1 UBE2I MTCP1 HMGCR ACOT2 IL2RB STK11 CCL27 LILRB3 ICOS CD1A JUN PLCB3 CXCL8 LTA IL17F STAT6 CSF2 ATG7 GPI SLC3A2 DHRS4 FPR1 HLA-DQA1 CLDN3 SERINC1 CD8B CMKLR1 RIMKLA ITGB2 MTOR TRAT1 CXCL2 GNAI2 PTPRC TRAF6 IGF1R S100A12 CTLA4 CD3E IL21 USP15 NOD2 CPT1B NCAM1 HSD11B1 TIMM17A RORC PCK2 IL13 ICAM1 G6PD CS SIK1 TPR HIF1A STAM TLR2 MAPK3 MS4A1 MTHFD1 CD99 CLDN7 LILRB4 IDH3A ACADVL TFB2M SERPINB9 CD209 PDK1 VAV3 CD27 PYCR3 IFITM3 ALDOC NCR1 ENTPD1 IFI30 IL5 SRC UQCRQ CCR7 LILRA5 ITGAM RARB TLR9 IFIT2 IL31 CD40LG DUSP1 ACVR1C APC IL15 NDUFA2 PSAT1 ALDH3A2 MIF TRIM25 ATG14 CD1D POLR2A MICOS10 ADORA2A TRIM31 OXSM FASLG CXCL3 FOSB RDH5 KLRD1 NRL PPARGC1A STAT2 TRIM34 NKG7 CPT1A GNLY STAT1 CLCF1 PSMA3 TSC2 RPTOR IL2RG OAT GZMM BLK FH CTNND1 ALDH1L1 CCL24 TBP TOLLIP TAOK2 NRDE2 PLCB2 STAT4 SLC25A20 NME1 NCAPD2 CCR4 LIF NDUFA6 COX7C IFNGR2 NME2 SDHA MDH2 RPL23 COX7A2 ADD1 TIGIT COX6B1 MAP3K14 CXCL11 IFNGR1 DIABLO PSMA6 IRF1 KLRF1 TFDP1 IDO2 PKM TCL1A CD28 TBX21 PTGDR2 CD244 MAPK12 MT2A AREG LAG3 TERT IL36B IKZF4 CTSD CCL22 CSF2RA IL25 TNFRSF9 CALM1 HLA-DRA PPIA ALDOA NDUFA1 SELL KLRK1 CD274 IL23R DAP3 CDKN1A CRLF2 PIK3R3 NFIL3 CD40 IRF4 STAT5B IRF7 CD6 CISH PROCR SLAMF7 CYBB MAP2K2 CCL23 PDPN ACSF2 HDAC7 FKBP1A CD3G GRPEL1 MAP3K7 IL3RA PML CD68 PLCG1 NBL1 SLC2A2 LCK IL18BP TRAF3 HLA-DRB1 IL21R USP18 ENTPD2 RDH10 SP100 HAVCR2 CXCL6 AHR IL16 CD69 FOS DDIT4 PRKCD CD163 LDHA OASL UBB CD84 CXCL13 IFIT3 DVL2 IL36G LAT IL26 CCL5 CLDN1 GNG10 CCL11 PTGER2 MYL9 CCL2 PCCA TFRC GZMH PDGFRA SLC27A3 HADHB TNFSF13B SKP1 ABCF1 ATP5PD IL2RA TP53 CCL17 OMA1 KLRB1 STAT5A TGFBR2 ERAP2 CXCR5 HACD4 IKBKE

Column: 41467_2023_38723_MOESM7_ESM.xlsx-Figure_8a-Unnamed_1
Genes (763): NWD1 IFNGR2 TSC1 LYZ UBQLN2 SPARC HACD2 TM4SF1 PTGIS CST7 GNLY CHRM3 IP6K2 ITGAX LTC4S NOS2 CPA3 GRM7 SKP1 GSK3B SCD5 ATP1B1 MERTK PRKAG1 GRN SH2D1A ARG2 PIK3R1 CD244 SPHK1 CHRNB2 PSMD6 OLIG2 EOMES SOX9 MEF2A THY1 E2F3 BECN1 CCNB1 SERINC3 GLRA3 CUL1 RAPGEF2 MS4A1 OLIG1 TGFB1 MAPK13 PMP22 UBE2G1 SPIB PTK2 SUPT7L MYORG RNASEL SHANK2 PRKAR1A PRF1 SAMM50 NCR1 P2RY1 ATP6V1A CTSS STAT3 GABARAPL1 DYNC1LI1 SLC25A4 CAMK2A ATG5 ICAM2 WASF1 IL10RA PTX3 THRB BACE1 PROS1 SOX10 ATP5PB LAMP2 TLN2 MYRF IL21R ABCC8 PPM1A DAGLA GBP2 CCL3 ATP6V1H SHC3 HDC RASGRF1 TIMP2 MAL2 BHLHE41 ATP2B4 TIE1 TANC2 CAMK2D REEP5 GRIK2 SORL1 QDPR SOX2 SCN8A RNF10 PRKAB2 AKT1 MOG GJB1 GABRA1 ATG2B GABRA5 SLC7A8 GAL3ST1 LPL HACD3 KCNQ5 EPB41L3 HADH FGF13 IL34 ATR CTTNBP2NL STAT1 SUGT1 PHYH PDHA1 GFAP ACOT13 WDR35 UBE3C FBLN5 C1QA YWHAG TBX21 CYBB GSN CD84 CXCL8 UNC79 B4GALT5 GABRG2 NGF BUB3 CD68 ROCK2 CABLES1 MKRN1 KPNA1 KLRB1 CASP3 OLFML3 CD34 DNAJA2 CACNA1E PLP1 BIN1 GLA PLCB4 GRIA2 ATP1A1 MTOR TSPAN7 TMEM278 S100A10 ADCYAP1R1 UNC80 SH3GL2 GRM1 ATP2B2 FPR1 ATP6V1E1 ATRN ADGRA2 NSF CD109 SIRT5 INA ADORA3 ERLEC1 SLC46A1 GJD2 DLAT PTK2B CSF3R GPNMB PTPRC GPRASP1 KCTD12 PTPN11 RFX4 CD8A SPP1 ANKH FCRL2 POR OR5V1 AIF1 HSD11B1 ADAMTS1 TBR1 PSEN1 IFNAR1 DLX1 IL4 TADA2B ALDH1A1 LAIR1 CHN1 CSNK2A2 ALDH1L1 STAMBPL1 ENTPD1 PIAS1 CACNA2D1 ACSL3 CNTNAP2 MAPT GNG2 MTMR4 UCHL1 CD200 ABCB1 JAK1 KLRD1 RORB ACADSB NES SYT4 MAPK8 MAPK10 STAB1 RAD23B TBP TFEC CYP2U1 SIRPA MAG ARPC2 SLC9B2 IGF1 BHLHE40 PAK1 RTN1 PLEKHB1 IMMT ALAS1 KITLG CAMK4 NOSTRIN SERPINA3 NEFL SYN2 STMN4 DMD MTO1 SLC17A6 FOXP3 B4GALT6 ERBB3 DOCK3 ADAR CTSW CD8B FA2H RASA1 SELPLG IFIT3 NINJ2 RAB3A VCF1 GOT1 ADRB1 NCF1 SIGLEC5 TXN IFIT1 VEGFA BTRC CUL2 TRIM37 AQP4 CLCF1 CPNE2 HTR5A RBX1 ADH5 P2RY12 CTNNB1 DUSP3 PTPN1 PECAM1 CKB NKG7 BAX NLRP1 CSPG4 DNAJB9 CD44 GRIN3A ISLR2 TGM1 GALC SGCE ATP8A2 IL18 CTSB GMPR2 SLC1A3 DIAPH1 TLR7 CNOT10 CDK5R1 CD163 PSMC6 ORC3 C1QBP TARDBP YWHAH HAMP CD40 SLC11A1 ABCE1 STXBP1 SALL1 PGK1 RAB6B VDAC1 FGF2 TRIM35 KLHL12 EID1 TCL1A ARL6IP5 CA2 GABRD STMN1 TNFRSF21 DLD ADGRL4 CD14 SYBU APOE CD19 EIF2AK1 C1QB TAP1 GDPD2 BASP1 TNF ITPR1 PFKP MAPK9 SCOC PRKCI MEAF6 GAD1 PPM1L ITGA7 GLS CX3CL1 MAP1LC3B EIF2B5 SLC10A6 ATP6V1G2 CYP4X1 P2RY14 S100A12 AGMO TUSC3 GPR34 B2M AMIGO1 RIMS1 SLCO2B1 C1R PPT1 CNTNAP1 HSP90AB1 ABCA1 SUMO1 SCP2 TIAM1 CNP DRD1 CFI BMAL1 HMOX1 GPR17 ACLY C3AR1 TH EPB41L2 TRIM2 DNM3 HECTD1 CACNA1B FABP5 AKT3 GRM2 NPTN ATF2 CCNA1 MMUT GRIN2A MBTPS1 SYN1 GAS7 PANX1 MAD2L1 TPI1 PRKAB1 UBE2D2 MAPK14 SLC9A6 GZMH YWHAE TENM4 DNAJC11 TRAT1 CLTC NRCAM AHCYL1 IL1A GRB2 PRKACB DNAJC5 P2RY6 TMEM100 SNAP25 RET BCAS1 KCNQ3 CD3D ANK2 RECK JUN MAP2K1 GUSB PSMD10 TRIM3 DNM1L PSMB8 HCN1 OPCML PSMD14 CNR1 FOS GAS6 KCND2 BDNF CCL2 AXL XPNPEP1 GNAS CD4 DNM1 HLA-E PTPRM SMAD3 LSR HMGB1 PARP2 PDE1A ATP5MC3 ASNS PGAM1 SLC6A1 CRKL CTSF CYFIP2 ATP9A MAP3K4 GPM6A HDAC2 NCAM2 GPR84 PLXDC2 AMPH CCR5 SCN1A ATP6V1B2 HLA-A ELMO1 TRIM26 IL1B GABRA4 YWHAQ AMIGO2 FBXL3 ATP5F1B C9orf72 CALM1 EMP1 KCND1 NMNAT2 C3 ENO2 EGR1 NPAS2 MSR1 TLR3 CDC27 CTSD ADORA2B BRAF SPTAN1 SLC25A12 HEXB HK1 TJP1 SLC38A1 OPA1 ABI2 NRG1 FCAR UBQLN1 PLAA SYT1 RTN4 LTA4H HSPA1A NLK TLR4 PPP3CB TRIM46 PDHB MX1 ATP6V0D1 MYO5A DLGAP1 CD33 PRKDC FLT1 P2RY13 ELOC GRIA1 IRF8 INPP5F CYSLTR1 LGALS3 PPP2R2B GDNF NF1 XK CD3E CROT CDC42 RANBP9 LPAR6 MKI67 USP2 NCOR2 TSPO TNFRSF11A CLEC7A PKD2 CEACAM3 PRKCQ TYROBP CST3 MAP2 CNTF TBK1 CTSL KLRK1 SLC38A2 HSPA9 MYCT1 ABCC3 F11R ZNF365 ATP6V1D NRXN1 CD6 NCAM1 YWHAZ KIR3DL1 ULK1 GZMB RLIM ETV5 NDUFB5 TGFBR1 CCNH PLXNB3 ANAPC1 PCCA KIR3DL2 GABRA3 EGFR IL10 MS4A2 ITGAM GLUL KIR2DL3 CD209 KHSRP PRKCZ SELENOS PDPK1 RXFP1 CUX2 SEC61A2 SLC8A1 VDAC3 LAMTOR3 ITM2A CCL13 CHRM2 PTGS2 CD47 AARS1 CHCHD3 DCLK1 STAT2 TRIM45 PIK3CB LAMP1 PSMA5 CD9 SLPI GRIA3 SQSTM1 RHOB B3GNT5 FCGRT ACADM GNG3 NUAK1 TMEM47 PRKCD APLP2 SLC12A2 ADAM22 BLK SYT13 FBXW11 ADCY1 ATP6V1C1 FIG4 FTH1 MS4A4A C1S ASS1 ACSL4 P2RX7 NAP1L2 SLC17A7 GABRB3 GZMA PRKCE CSF1 KCNV1 SRPRA ATP2A2 UBE2N MBP DLX2 ERMN GRK3 LRRC7 P2RY11 SYNGR1 CEP68 SLC24A3 TREM2 ORC4 EMCN HPGDS CDK7 TNFRSF17 CX3CR1 GAD2 PNOC NDUFA10 CD200R1 PDGFRA CSF1R SRGN JAK2 ADORA1 PTGER4 PMEPA1 CLDN5 PTH2R CLTA LILRB4 C1QC KCNAB1 LGMN IL6 ATP6V1G1 TICAM1 CHI3L1 CALM3 SLC12A5 ADGRG1 CCDC127 HSD17B4 CACNA2D3 ACAT2 SEC23A KRAS ACAT1 IGFBP5 LAG3 GPHN SOD1 ENTPD2 SLC2A5 ATP2B3 NOS1AP UBE4B KCNK13 GLRB NKIRAS1 SPI1 ARPC5L LRRC25 CAMK2G GRIA4 APP TMEM119 ASB7 PPP3R1 TLR2 MAP2K4 ABCG2 GNB1 NEFH MAPK1 PLLP SALL3 TMSB4X PTPRZ1 RASGRP1 ESAM ZPR1 AP3M2 NCAN GNAI1 NCKAP1 CALM2 NLRP3 CD74 UGT8 HILPDA ATG12 PPP2CA DDAH1 TRIM17 SERPINI1 MAFB LARS1 TRIM68 VIM SERPINE2 EGF S100B SERPING1 CD3G OLFM3

Column: 41467_2023_38723_MOESM5_ESM.xlsx-Foglio1-Unnamed_1; 41467_2023_38723_MOESM1_ESM.pdf-4-GENE
Caption: and 44 downregulated genes, all involved in activation pathways of T cells (Supplementary Fig. **2**)  Supplementary Data 2
Genes (14): OAS1 OAS2 STAT1 STAT2 IL12RB2 IFI35 CCL28 IRF1 TNFSF13B ITGAM PSMA3 IFI30 PGK1 ADAR

Column: 41467_2023_38723_MOESM1_ESM.pdf-5-GENE
Caption: of CAR.CD19-T cells was tested in long-term co-culture assays with CD19+ lymphoma Daudi (Fig. **1a**)  Supplementary Information
Genes (33): NCOR2 CNTNAP1 RBX1 TXN CCNH MAPK9 PDPK1 SYN2 PGK1 ARPC5L TRIM46 UNC80 B2M CRKL SLC25A4 PSMC6 ENO2 MAPK10 SLC9A6 TMSB4X PLEKHB1 ERBB3 UBQLN2 CACNA2D3 CX3CL1 SPARC STAT1 CUL1 GALC DLAT CALM1 SLC8A1 HLA-E

Column: 41467_2023_38723_MOESM4_ESM.xlsx-Foglio1-Unnamed_1
Caption: phenotype, cell types, exhaustion, metabolic fitness, TCR diversity, toxicity, activation and persistence, in activated CAR.CD**1**  Supplementary Data 1
Genes (87): MAPK3 TSC2 CMIP IL21R BATF FYN LPAR6 IL5 NFATC1 STAT5A CD247 IL12RB1 JAK1 TAOK2 PSMA6 LDHA STAT1 CASP3 PSMA2 EBI3 DUSP1 HLA-E IFNGR1 TGFB1 RPL3 CCL5 SOCS2 SOCS5 TNFRSF9 WAS LCK TNFRSF18 PIK3R1 CD3E RAG2 CXCL8 IFNG PTPRC MIF PPAT IL7R CCL1 PLCG1 CCR8 TP53 CCR5 IL3 CCR6 IRF4 HIF1A CTSD IL13 PSMA3 MTOR NFKB2 MAP2K2 CX3CR1 FKBP1A CD3G BCL2L1 IFI30 CRLF2 IL2RA CALM1 TNFRSF4 TGFBR2 IL10RA NFKBIA PCK2 CXCR6 CSF2 ZAP70 BATF3 IL12RB2 PDCD1LG2 MAP3K7 CXCR3 STAT5B VAV1 CCR2 HSPE1 TFRC RBX1 ZBTB16 JUNB NME1 ATG7
